Source: Rummagene, which extracts columns of genes from supplementary tables. Genes are given as human symbols even where the study used another organism, and not in the table's order.

Genes (9): SP2, SP1, SP5, SP3, SP4, SP9, SP8, SP7, SP6
Column: main.nxml-Table_3-Sample_code

Paper: PMC12538489
